Gene lists read by software from the paper's tables and supplementary files (Rummagene). Names were converted to human gene symbols, whatever the organism studied; row order is not kept.

Genes (18): C5, CCL2, CCL5, CXCL10, ELANE, IL10, IL13, IL15, IL17A, IL2, IL4, IL5, IL6, IL7, IL9, MPO, SERPINA1, VEGFA
Column: v1.xml-Table_1-Protein

Paper: PMC4135482
